Paper: PMC10120001
Gene lists read by software from the paper's tables and supplementary files (Rummagene). Names were converted to human gene symbols, whatever the organism studied; row order is not kept.

Column: pnas.2205786120.sd03.xlsx-Cluster-_SeedSet25_2-Unnamed_1; pnas.2205786120.sd03.xlsx-Cluster-_SeedSet25_2-Unnamed_3; pnas.2205786120.sd04.xlsx-Subset_Human_sharedwithMV-541_shared_genes_mouse_stroke_MV_and_human_stroke_lesions
Caption: Dataset S03 (XLSX)  Click here for additional data file
Genes (540): ABCA2, ABCD2, ABHD8, ABI3, ACSL3, ACSL6, ACTL6B, ACVR1B, ADAM22, ADAMTS1, ADAMTS4, ADAMTS7, ADCY4, ADM, ADRA2B, AEN, AHR, ALOX5AP, ALPK1, ANGPTL4, ANO6, ANXA1, ANXA2, AP3M2, APBA2, APOBR, ARHGAP30, ARHGAP44, ASAP3, ASB13, ASB4, ASPHD2, ATP1A1, ATP2B2, ATP6V1G2, ATP7A, B3GALNT1, B3GNT3, B4GALT1, B4GALT6, BAG3, BAG4, BAZ1A, BEND6, BEST1, BHLHE22, BIN2, BIRC3, BMERB1, BRINP1, BSCL2, C10orf90, C1R, C1S, C5AR1, C7orf57, CA10, CACNA1A, CACNA1H, CACNB4, CADPS2, CALB1, CAMK2B, CAMKK2, CAMTA1, CAP2, CAPG, CASP1, CASP7, CBX2, CCDC122, CCDC136, CCDC170, CCDC80, CCL2, CCL5, CCNYL1, CCR1, CCR5, CCR7, CD109, CD36, CD44, CD68, CD93, CDC25A, CDC7, CDH10, CDH19, CDK2, CDK5, CDKN1A, CEND1, CEP19, CERS6, CFAP298, CH25H, CISD1, CLDN12, CLEC4A, CLIC1, CLVS1, COL4A1, COL4A2, CORO1C, CP, CPLX1, CPT1C, CREB3L2, CRELD1, CRYM, CSDC2, CSF1, CSRNP1, CTSC, CXCL2, CXCL3, CYGB, CYP1B1, CYTH4, CYTIP, DDB2, DDIAS, DENND2D, DEPP1, DIPK1B, DIRAS2, DLG3, DOCK10, DPYSL3, DRAM1, DTNA, DUSP26, DYSF, E2F7, EDA2R, EDEM1, EIF2B5, ELF4, ELOVL4, EMILIN1, EMILIN2, EMP1, ENTPD2, EPHA3, ERBIN, ESRRG, EXOSC3, EXTL2, F11R, FAAP24, FAM110B, FAM111A, FAM241B, FAS, FBXO25, FBXO31, FBXO34, FBXO44, FCGR1A, FERMT3, FERRY3, FGF12, FGF14, FGF2, FGF9, FGR, FIBCD1, FKBP10, FLNA, FLNC, FLRT3, FLT4, FMNL2, FNDC5, FOS, FOSL1, FRRS1, GABARAPL1, GABRB2, GABRD, GAD1, GAD2, GALNT15, GALNT9, GBA2, GDAP1, GDPD5, GEM, GFOD2, GLRA2, GLRB, GNB5, GNG12, GNG3, GOT1, GPM6A, GPR12, GPR137C, GPR158, GPR162, GPR22, GPR65, GPRC5A, GRIA4, H2AC25, HAPLN1, HAS1, HAS2, HELZ2, HILPDA, HJURP, HK2, HLA-DMB, HLF, HMOX1, HOXD8, HP, HS3ST1, HSPA5, HSPG2, HTRA3, HYCC1, HYLS1, ICAM1, IDH3G, IER3, IFI16, IFI30, IGFBP4, IGFBP5, IGSF21, IKZF1, IL6R, INHBA, INPP5F, INSYN1, IQGAP1, IRAK4, ISG20, ITFG1, ITGA2, ITGAL, ITGAX, ITGB1, ITGB2, JUNB, KCNAB3, KCND2, KCNH8, KCNIP2, KCNJ11, KCNJ3, KCNJ5, KCNK1, KCTD2, KCTD8, KLF6, KLHL31, KLHL6, KNL1, KRT222, LAMC1, LCP1, LEMD3, LFNG, LGALS8, LGI1, LGI2, LIMS1, LIN7B, LIX1, LOXL4, LPCAT4, LRFN4, LRRC49, LRRN3, LSP1, LTB4R, LTBR, LY75, MACO1, MAFF, MAL2, MALL, MAP7D3, MAPRE1, MB21D2, MBNL3, MBOAT2, MCTP2, MGST1, MICU3, MLKL, MLLT11, MME, MMP14, MMP24, MOCOS, MSN, MSR1, MTCL1, MTHFD2, MYH3, MYO1E, MYPN, N4BP2L1, NALF1, NAP1L2, NAP1L3, NARF, NCALD, NCF2, NCK2, NDRG3, NECAB3, NECAP1, NEDD1, NEGR1, NEK7, NEU1, NFKB2, NGB, NIBAN2, NKIRAS1, NLGN1, NLRC5, NLRP3, NOS3, NPL, NQO2, NRIP3, NSG1, NTM, NTN5, NTRK1, NTSR2, NUDCD3, NXPH1, NXPH3, ODAD2, OLFM1, OSGIN1, OTUD7B, P2RY2, P4HTM, PAK5, PARD6A, PCDHA7, PDE11A, PDE6B, PDK4, PDLIM1, PDP1, PELI3, PI4K2B, PISD, PIWIL2, PLAC8, PLAU, PLAUR, PLCL2, PLCXD3, PLEK, PLEKHH1, PLEKHO1, PLK5, PLS1, PMEL, PNP, PPHLN1, PPM1J, PPP1R13L, PPP1R14C, PPP3CA, PPP3CB, PRKCZ, PSTPIP1, PTGES2, PTGS2, PTPN1, PTPN4, PTPN6, PTPN7, PTPRC, PTPRR, PTX3, PVALB, PYGL, RAB26, RAB39B, RAB9B, RAC2, RAC3, RAI14, RASGEF1B, RBFOX1, RDH10, REEP2, RHBDD1, RIPK1, RIPK3, RIT2, RITA1, RMND5A, RNF112, RPRM, RSPO2, RTN4R, RUNX1, RUNX3, S100A8, S1PR2, SACK1G, SCAMP1, SCG5, SCN1B, SCN2B, SEC61A1, SEL1L3, SERINC2, SERPINA1, SERPINA3, SERPINE1, SERPINE2, SERPINH1, SFRP4, SH3GL2, SHC1, SHD, SHROOM1, SIGLEC1, SLC10A6, SLC16A3, SLC1A6, SLC24A3, SLC25A14, SLC25A27, SLC60A1, SLC6A3, SLC7A7, SLFN13, SLITRK4, SMIM18, SMS, SNAP25, SNAP91, SNCB, SNRPN, SOCS3, SOX11, SP140, SPARC, SPDL1, SPI1, SPP1, SRD5A1, SRPK3, SS18L1, SSR3, SSX2IP, STAT5A, STK3, STMN2, STUM, STX11, SULT4A1, SV2A, SYBU, SYNM, SYNPR, SYP, SYT12, SYT4, TAGLN3, TBC1D2, TCAP, TCEAL6, TCIRG1, TECRL, TES, TGFBI, TGIF1, THAP3, THBD, THSD7B, TIAM2, TIMP1, TLE2, TM4SF1, TMEM106A, TMEM145, TMEM163, TMEM170B, TMEM176A, TMEM176B, TMEM178A, TMEM198, TMEM240, TMEM25, TMEM266, TMEM273, TMEM35A, TNFRSF12A, TNFRSF1A, TNFRSF1B, TNFRSF8, TNFRSF9, TNFSF14, TNFSF8, TP53, TRDN, TRIM32, TRIM37, TRPC3, TRPM6, TSPAN13, TSPAN9, TSPYL1, TSPYL4, TSPYL5, TTC22, TTC9B, TTF2, TUBA4A, TUBB6, TUSC3, UBE2QL1, UNC13C, VDR, VIPR2, VPS36, VWC2, WSCD2, XK, ZBP1, ZDHHC22, ZNF217, ZNF385B, ZNF821

Column: pnas.2205786120.sd03.xlsx-Vascular_disease_genes_18_2-Unnamed_2
Caption: Dataset S03 (XLSX)  Click here for additional data file
Genes (18): ADAMTS4, CD44, CXCL2, CXCL3, FGR, FOSL1, HMOX1, PLAUR, PTX3, S100A8, SERPINA3, SERPINE1, SLC10A6, SOCS3, TIMP1, TNFSF8, TUBB6, VDR

Column: pnas.2205786120.sd03.xlsx-Neuroinflammation_-_fxn-2000-2019_QIAGEN_All_rights_reserved; pnas.2205786120.sd03.xlsx-Neuroinflammation_-_fxn-Unnamed_2
Caption: Dataset S03 (XLSX)  Click here for additional data file
Genes (27): ACVR1B, BIRC3, CALB1, CASP1, CCL2, CCL5, FAS, FOS, GABRB2, GABRD, GAD1, GAD2, HLA-DMB, HMOX1, ICAM1, IL6R, IRAK4, KCNJ3, KCNJ5, NCF2, NFKB2, NLRP3, PPP3CA, PPP3CB, PTGS2, RIPK1, TNFRSF1A

Column: pnas.2205786120.sd03.xlsx-Protein_Kinase_A_-_fxn-Unnamed_0; pnas.2205786120.sd03.xlsx-Protein_Kinase_A_-_fxn-Unnamed_2
Caption: Dataset S03 (XLSX)  Click here for additional data file
Genes (25): ADCY4, CAMK2B, CDC25A, DUSP26, FLNA, FLNC, GNB5, GNG12, GNG3, NFKB2, NOS3, PDE11A, PDE6B, PLCL2, PPP1R14C, PPP3CA, PPP3CB, PRKCZ, PTGS2, PTPN4, PTPN6, PTPN7, PTPRC, PTPRR, PYGL

Column: pnas.2205786120.sd03.xlsx-Dopa-DARPP_-_fxn-2000-2019_QIAGEN_All_rights_reserved; pnas.2205786120.sd03.xlsx-Dopa-DARPP_-_fxn-Unnamed_2
Caption: Dataset S03 (XLSX)  Click here for additional data file
Genes (13): ADCY4, CACNA1A, CAMKK2, CDK5, KCNJ11, KCNJ3, KCNJ5, PLCL2, PPM1J, PPP1R14C, PPP3CA, PPP3CB, PRKCZ

Column: pnas.2205786120.sd01.xlsx-ER_Stress_Pathway_IPA-2000-2020_QIAGEN_All_rights_reserved
Caption: Dataset S01 (XLSX)  Click here for additional data file
Genes (17): ATF4, ATF6, CALR, CASP12, CASP3, CASP7, CASP9, DDIT3, DNAJC3, EIF2AK3, EIF2S1, ERN1, HSP90B1, MAP3K5, MAPK8, TAOK3, TRAF2

Column: pnas.2205786120.sd04.xlsx-Subset_Human_sharedwithMV-249_shared_upregulated_genes_mouse_stroke_MV_and_human_stroke_lesions
Caption: Dataset S04 (XLSX)  Click here for additional data file
Genes (249): ABI3, ADAMTS1, ADAMTS4, ADAMTS7, ADCY4, ADM, AEN, AHR, ALOX5AP, ALPK1, ANGPTL4, ANO6, ANXA1, ANXA2, APOBR, ARHGAP30, ASAP3, ASB4, ATP7A, B3GNT3, B4GALT1, BAG3, BAZ1A, BEST1, BIN2, BIRC3, C1R, C1S, C5AR1, C7orf57, CAPG, CASP1, CASP7, CCDC122, CCDC170, CCDC80, CCL2, CCL5, CCNYL1, CCR1, CCR5, CCR7, CD109, CD36, CD44, CD68, CD93, CDC25A, CDK2, CDKN1A, CH25H, CLEC4A, CLIC1, COL4A1, COL4A2, CORO1C, CP, CREB3L2, CSF1, CSRNP1, CTSC, CXCL2, CXCL3, CYP1B1, CYTH4, CYTIP, DDIAS, DENND2D, DEPP1, DPYSL3, DRAM1, DYSF, E2F7, EDA2R, EDEM1, ELF4, EMILIN1, EMILIN2, EMP1, ERBIN, F11R, FAAP24, FAM111A, FAS, FCGR1A, FERMT3, FGF2, FGR, FKBP10, FLNA, FLNC, FLT4, FMNL2, FOS, FOSL1, FRRS1, GALNT15, GEM, GNG12, GPR65, GPRC5A, HAS2, HELZ2, HILPDA, HK2, HLA-DMB, HMOX1, HOXD8, HP, HSPA5, HSPG2, HTRA3, HYCC1, ICAM1, IER3, IFI16, IFI30, IGFBP4, IGFBP5, IKZF1, IL6R, INHBA, IQGAP1, IRAK4, ISG20, ITGA2, ITGAL, ITGAX, ITGB1, ITGB2, JUNB, KLF6, KLHL31, KLHL6, KNL1, LAMC1, LCP1, LIMS1, LOXL4, LSP1, LTB4R, LTBR, LY75, MAFF, MALL, MAP7D3, MAPRE1, MBNL3, MCTP2, MGST1, MLKL, MMP14, MOCOS, MSN, MSR1, MTHFD2, MYO1E, NCF2, NEDD1, NEK7, NFKB2, NIBAN2, NLRC5, NLRP3, NOS3, NPL, ODAD2, OSGIN1, OTUD7B, P2RY2, PDE6B, PDK4, PDLIM1, PI4K2B, PIWIL2, PLAC8, PLAU, PLAUR, PLEK, PNP, PPP1R13L, PSTPIP1, PTGS2, PTPN1, PTPN6, PTPN7, PTPRC, PTX3, PYGL, RAC2, RAI14, RDH10, RHBDD1, RIPK1, RIPK3, RUNX1, RUNX3, S100A8, S1PR2, SACK1G, SEC61A1, SERINC2, SERPINA1, SERPINA3, SERPINE1, SERPINE2, SERPINH1, SFRP4, SHC1, SIGLEC1, SLC10A6, SLC16A3, SLC7A7, SLFN13, SOCS3, SP140, SPARC, SPDL1, SPI1, SPP1, SSR3, STAT5A, STK3, STX11, SYNM, TBC1D2, TCIRG1, TES, TGFBI, TGIF1, THBD, TIMP1, TM4SF1, TMEM106A, TMEM176A, TMEM176B, TNFRSF12A, TNFRSF1A, TNFRSF1B, TNFRSF9, TNFSF14, TNFSF8, TP53, TRPM6, TTF2, TUBB6, VDR, ZBP1, ZNF217

Column: pnas.2205786120.sd04.xlsx-Shared_opposite_direction-Unnamed_0
Caption: Dataset S04 (XLSX)  Click here for additional data file
Genes (54): ABCA2, ADRA2B, C10orf90, CACNA1H, CBX2, CDH19, CFAP298, DDB2, DOCK10, DTNA, EIF2B5, ENTPD2, EXOSC3, FIBCD1, GDPD5, GFOD2, HAS1, HJURP, KCNH8, KCNJ5, LFNG, LGALS8, LIX1, MBOAT2, MME, MYH3, MYPN, NCK2, NQO2, NTN5, NTRK1, NTSR2, PDE11A, PISD, PLEKHH1, PLEKHO1, PMEL, PPHLN1, PPM1J, RASGEF1B, SHROOM1, SLC6A3, SOX11, SRPK3, STUM, TCAP, TECRL, THSD7B, TMEM273, TNFRSF8, TRDN, TSPAN9, TTC22, VPS36

Column: pnas.2205786120.sd04.xlsx-Upreg_reactome-Unnamed_2; pnas.2205786120.sd04.xlsx-Upreg_Kegg-Unnamed_2; pnas.2205786120.sd04.xlsx-Upreg_PID-Unnamed_2
Caption: Dataset S04 (XLSX)  Click here for additional data file
Genes (248): ABI3, ADAMTS1, ADAMTS4, ADAMTS7, ADCY4, ADM, AEN, AHR, ALOX5AP, ALPK1, ANGPTL4, ANO6, ANXA1, ANXA2, APOBR, ARHGAP30, ASAP3, ASB4, ATP7A, B3GNT3, B4GALT1, BAG3, BAZ1A, BEST1, BIN2, BIRC3, C1R, C1S, C5AR1, C7orf57, CAPG, CASP1, CASP7, CCDC122, CCDC170, CCDC80, CCL2, CCL5, CCNYL1, CCR1, CCR5, CCR7, CD109, CD36, CD44, CD68, CD93, CDC25A, CDK2, CDKN1A, CH25H, CLEC4A, CLIC1, COL4A1, COL4A2, CORO1C, CP, CREB3L2, CSF1, CSRNP1, CTSC, CXCL2, CXCL3, CYP1B1, CYTH4, CYTIP, DDIAS, DENND2D, DEPP1, DPYSL3, DRAM1, DYSF, E2F7, EDA2R, EDEM1, ELF4, EMILIN1, EMILIN2, EMP1, ERBIN, F11R, FAAP24, FAM111A, FAS, FCGR1A, FERMT3, FGF2, FGR, FKBP10, FLNA, FLNC, FLT4, FMNL2, FOS, FOSL1, FRRS1, GALNT15, GEM, GNG12, GPR65, GPRC5A, HAS2, HELZ2, HILPDA, HK2, HLA-DMB, HMOX1, HOXD8, HP, HSPA5, HSPG2, HTRA3, HYCC1, ICAM1, IER3, IFI16, IFI30, IGFBP4, IGFBP5, IKZF1, IL6R, INHBA, IQGAP1, IRAK4, ISG20, ITGA2, ITGAL, ITGAX, ITGB1, ITGB2, JUNB, KLF6, KLHL31, KLHL6, KNL1, LAMC1, LCP1, LIMS1, LOXL4, LSP1, LTB4R, LY75, MAFF, MALL, MAP7D3, MAPRE1, MBNL3, MCTP2, MGST1, MLKL, MMP14, MOCOS, MSN, MSR1, MTHFD2, MYO1E, NCF2, NEDD1, NEK7, NFKB2, NIBAN2, NLRC5, NLRP3, NOS3, NPL, ODAD2, OSGIN1, OTUD7B, P2RY2, PDE6B, PDK4, PDLIM1, PI4K2B, PIWIL2, PLAC8, PLAU, PLAUR, PLEK, PNP, PPP1R13L, PSTPIP1, PTGS2, PTPN1, PTPN6, PTPN7, PTPRC, PTX3, PYGL, RAC2, RAI14, RDH10, RHBDD1, RIPK1, RIPK3, RUNX1, RUNX3, S100A8, S1PR2, SACK1G, SEC61A1, SERINC2, SERPINA1, SERPINA3, SERPINE1, SERPINE2, SERPINH1, SFRP4, SHC1, SIGLEC1, SLC10A6, SLC16A3, SLC7A7, SLFN13, SOCS3, SP140, SPARC, SPDL1, SPI1, SPP1, SSR3, STAT5A, STK3, STX11, SYNM, TBC1D2, TCIRG1, TES, TGFBI, TGIF1, THBD, TIMP1, TM4SF1, TMEM106A, TMEM176A, TMEM176B, TNFRSF12A, TNFRSF1A, TNFRSF1B, TNFRSF9, TNFSF14, TNFSF8, TP53, TRPM6, TTF2, TUBB6, VDR, ZBP1, ZNF217

Column: pnas.2205786120.sd04.xlsx-Leading_Edge_across_3_upreg_db-Unnamed_1
Caption: Dataset S04 (XLSX)  Click here for additional data file
Genes (53): BIRC3, CASP1, CASP7, CCL2, CCL5, CCR5, CD44, CDK2, CDKN1A, COL4A1, CSF1, F11R, FAS, FGF2, FGR, FLNA, FLT4, FOS, ICAM1, IL6R, IQGAP1, IRAK4, ITGA2, ITGAL, ITGAX, ITGB1, ITGB2, LAMC1, MSN, NCF2, NFKB2, PLAU, PLAUR, PTGS2, PTPN1, PTPN6, PTPN7, PTPRC, RAC2, RIPK1, RUNX1, SERPINA1, SERPINE1, SHC1, SOCS3, SPI1, SPP1, STAT5A, THBD, TNFRSF1A, TNFRSF1B, TNFRSF9, TP53

Column: pnas.2205786120.sd04.xlsx-Leading_Edge_across_3_upreg_db-Unnamed_13
Caption: Dataset S04 (XLSX)  Click here for additional data file
Genes (58): BIRC3, CASP1, CASP7, CCL2, CCL22, CCL5, CCR5, CD44, CDK2, CDKN1A, COL4A1, CSF1, F11R, FAS, FGF2, FGR, FLNA, FLT4, FOS, FOSB, FOSL1, ICAM1, IL6R, IQGAP1, IRAK4, ITGA2, ITGAL, ITGAX, ITGB1, ITGB2, LAMC1, MSN, NCF2, NFKB2, PLAU, PLAUR, PTGS2, PTPN1, PTPN13, PTPN6, PTPN7, PTPRC, RAC2, RIPK1, RUNX1, SERPINA1, SERPINE1, SHC1, SOCS3, SPI1, SPP1, STAT5A, THBD, TNFRSF1A, TNFRSF1B, TNFRSF9, TP53, TP53INP1

Column: pnas.2205786120.sd04.xlsx-Leading_Edge_Hallmark_db-Unnamed_2
Caption: Dataset S04 (XLSX)  Click here for additional data file
Genes (539): ABCA2, ABCD2, ABHD8, ABI3, ACSL3, ACSL6, ACTL6B, ACVR1B, ADAM22, ADAMTS1, ADAMTS4, ADAMTS7, ADCY4, ADM, ADRA2B, AEN, AHR, ALOX5AP, ALPK1, ANGPTL4, ANO6, ANXA1, ANXA2, AP3M2, APBA2, APOBR, ARHGAP30, ARHGAP44, ASAP3, ASB13, ASB4, ASPHD2, ATP1A1, ATP2B2, ATP6V1G2, ATP7A, B3GALNT1, B3GNT3, B4GALT1, B4GALT6, BAG3, BAG4, BAZ1A, BEND6, BEST1, BHLHE22, BIN2, BIRC3, BMERB1, BRINP1, BSCL2, C10orf90, C1R, C1S, C5AR1, C7orf57, CA10, CACNA1A, CACNA1H, CACNB4, CADPS2, CALB1, CAMK2B, CAMKK2, CAMTA1, CAP2, CAPG, CASP1, CASP7, CBX2, CCDC122, CCDC136, CCDC170, CCDC80, CCL2, CCL5, CCNYL1, CCR1, CCR5, CCR7, CD109, CD36, CD44, CD68, CD93, CDC25A, CDC7, CDH10, CDH19, CDK2, CDK5, CDKN1A, CEND1, CEP19, CERS6, CFAP298, CH25H, CISD1, CLDN12, CLEC4A, CLIC1, CLVS1, COL4A1, COL4A2, CORO1C, CP, CPLX1, CPT1C, CREB3L2, CRELD1, CRYM, CSDC2, CSF1, CSRNP1, CTSC, CXCL2, CXCL3, CYGB, CYP1B1, CYTH4, CYTIP, DDB2, DDIAS, DENND2D, DEPP1, DIPK1B, DIRAS2, DLG3, DOCK10, DPYSL3, DRAM1, DTNA, DUSP26, DYSF, E2F7, EDA2R, EDEM1, EIF2B5, ELF4, ELOVL4, EMILIN1, EMILIN2, EMP1, ENTPD2, EPHA3, ERBIN, ESRRG, EXOSC3, EXTL2, F11R, FAAP24, FAM110B, FAM111A, FAM241B, FAS, FBXO25, FBXO31, FBXO34, FBXO44, FCGR1A, FERMT3, FERRY3, FGF12, FGF14, FGF2, FGF9, FGR, FIBCD1, FKBP10, FLNA, FLNC, FLRT3, FLT4, FMNL2, FNDC5, FOS, FOSL1, FRRS1, GABARAPL1, GABRB2, GABRD, GAD1, GAD2, GALNT15, GALNT9, GBA2, GDAP1, GDPD5, GEM, GFOD2, GLRA2, GLRB, GNB5, GNG12, GNG3, GOT1, GPM6A, GPR12, GPR137C, GPR158, GPR162, GPR22, GPR65, GPRC5A, GRIA4, H2AC25, HAPLN1, HAS1, HAS2, HELZ2, HILPDA, HJURP, HK2, HLA-DMB, HLF, HMOX1, HOXD8, HP, HS3ST1, HSPA5, HSPG2, HTRA3, HYCC1, HYLS1, ICAM1, IDH3G, IER3, IFI16, IFI30, IGFBP4, IGFBP5, IGSF21, IKZF1, IL6R, INHBA, INPP5F, INSYN1, IQGAP1, ISG20, ITFG1, ITGA2, ITGAL, ITGAX, ITGB1, ITGB2, JUNB, KCNAB3, KCND2, KCNH8, KCNIP2, KCNJ11, KCNJ3, KCNJ5, KCNK1, KCTD2, KCTD8, KLF6, KLHL31, KLHL6, KNL1, KRT222, LAMC1, LCP1, LEMD3, LFNG, LGALS8, LGI1, LGI2, LIMS1, LIN7B, LIX1, LOXL4, LPCAT4, LRFN4, LRRC49, LRRN3, LSP1, LTB4R, LTBR, LY75, MACO1, MAFF, MAL2, MALL, MAP7D3, MAPRE1, MB21D2, MBNL3, MBOAT2, MCTP2, MGST1, MICU3, MLKL, MLLT11, MME, MMP14, MMP24, MOCOS, MSN, MSR1, MTCL1, MTHFD2, MYH3, MYO1E, MYPN, N4BP2L1, NALF1, NAP1L2, NAP1L3, NARF, NCALD, NCF2, NCK2, NDRG3, NECAB3, NECAP1, NEDD1, NEGR1, NEK7, NEU1, NFKB2, NGB, NIBAN2, NKIRAS1, NLGN1, NLRC5, NLRP3, NOS3, NPL, NQO2, NRIP3, NSG1, NTM, NTN5, NTRK1, NTSR2, NUDCD3, NXPH1, NXPH3, ODAD2, OLFM1, OSGIN1, OTUD7B, P2RY2, P4HTM, PAK5, PARD6A, PCDHA7, PDE11A, PDE6B, PDK4, PDLIM1, PDP1, PELI3, PI4K2B, PISD, PIWIL2, PLAC8, PLAU, PLAUR, PLCL2, PLCXD3, PLEK, PLEKHH1, PLEKHO1, PLK5, PLS1, PMEL, PNP, PPHLN1, PPM1J, PPP1R13L, PPP1R14C, PPP3CA, PPP3CB, PRKCZ, PSTPIP1, PTGES2, PTGS2, PTPN1, PTPN4, PTPN6, PTPN7, PTPRC, PTPRR, PTX3, PVALB, PYGL, RAB26, RAB39B, RAB9B, RAC2, RAC3, RAI14, RASGEF1B, RBFOX1, RDH10, REEP2, RHBDD1, RIPK1, RIPK3, RIT2, RITA1, RMND5A, RNF112, RPRM, RSPO2, RTN4R, RUNX1, RUNX3, S100A8, S1PR2, SACK1G, SCAMP1, SCG5, SCN1B, SCN2B, SEC61A1, SEL1L3, SERINC2, SERPINA1, SERPINA3, SERPINE1, SERPINE2, SERPINH1, SFRP4, SH3GL2, SHC1, SHD, SHROOM1, SIGLEC1, SLC10A6, SLC16A3, SLC1A6, SLC24A3, SLC25A14, SLC25A27, SLC60A1, SLC6A3, SLC7A7, SLFN13, SLITRK4, SMIM18, SMS, SNAP25, SNAP91, SNCB, SNRPN, SOCS3, SOX11, SP140, SPARC, SPDL1, SPI1, SPP1, SRD5A1, SRPK3, SS18L1, SSR3, SSX2IP, STAT5A, STK3, STMN2, STUM, STX11, SULT4A1, SV2A, SYBU, SYNM, SYNPR, SYP, SYT12, SYT4, TAGLN3, TBC1D2, TCAP, TCEAL6, TCIRG1, TECRL, TES, TGFBI, TGIF1, THAP3, THBD, THSD7B, TIAM2, TIMP1, TLE2, TM4SF1, TMEM106A, TMEM145, TMEM163, TMEM170B, TMEM176A, TMEM176B, TMEM178A, TMEM198, TMEM240, TMEM25, TMEM266, TMEM273, TMEM35A, TNFRSF12A, TNFRSF1A, TNFRSF1B, TNFRSF8, TNFRSF9, TNFSF14, TNFSF8, TP53, TRDN, TRIM32, TRIM37, TRPC3, TRPM6, TSPAN13, TSPAN9, TSPYL1, TSPYL4, TSPYL5, TTC22, TTC9B, TTF2, TUBA4A, TUBB6, TUSC3, UBE2QL1, UNC13C, VDR, VIPR2, VPS36, VWC2, WSCD2, XK, ZBP1, ZDHHC22, ZNF217, ZNF385B, ZNF821

Column: pnas.2205786120.sd04.xlsx-195_genes_hallmark_0-CDKN1A
Caption: Dataset S04 (XLSX)  Click here for additional data file
Genes (193): ABCA2, ABCD2, ACSL3, ACSL6, ACVR1B, ADAMTS1, ADM, ADRA2B, AEN, AHR, ANGPTL4, ANXA1, ANXA2, ASB13, ATP1A1, ATP7A, B3GNT3, B4GALT1, BAG3, BEST1, BIRC3, C1R, C1S, C5AR1, CACNA1A, CACNA1H, CAMK2B, CAMKK2, CAP2, CAPG, CASP1, CASP7, CCL2, CCL5, CCR1, CCR5, CCR7, CD36, CD44, CDC25A, CDK2, CLEC4A, COL4A1, COL4A2, CP, CSF1, CTSC, CXCL2, CXCL3, DDB2, DOCK10, DPYSL3, DRAM1, DTNA, EDEM1, ELF4, EMP1, FAS, FBXO34, FCGR1A, FGF2, FGF9, FGR, FLNA, FLNC, FLT4, FOS, FOSL1, GABARAPL1, GAD1, GEM, GNG12, GOT1, GPR65, H2AC25, HAS1, HAS2, HELZ2, HK2, HLA-DMB, HMOX1, HS3ST1, HSPA5, ICAM1, IER3, IFI30, IGFBP4, IGFBP5, IKZF1, INHBA, INPP5F, ISG20, ITGA2, ITGAL, ITGB1, ITGB2, JUNB, KCNIP2, KLF6, LAMC1, LCP1, LSP1, LTBR, LY75, MAFF, MAL2, MALL, MBOAT2, MGST1, MLLT11, MMP14, MOCOS, MSN, MSR1, MTHFD2, MYH3, MYO1E, NAP1L2, NARF, NEGR1, NEK7, NFKB2, NLRC5, NLRP3, NTM, OLFM1, OSGIN1, P2RY2, PDK4, PDLIM1, PDP1, PLAC8, PLAU, PLAUR, PLEK, PNP, PTGS2, PTPN1, PTPN6, PTPRC, PTPRR, PTX3, PVALB, PYGL, RAC2, RIPK1, RUNX1, SCAMP1, SCG5, SCN1B, SEC61A1, SERPINA1, SERPINA3, SERPINE1, SERPINE2, SERPINH1, SFRP4, SH3GL2, SHC1, SLC16A3, SLC24A3, SMS, SNAP25, SNAP91, SOCS3, SPARC, SPI1, SPP1, SRD5A1, SSR3, STAT5A, SYBU, SYT12, TCAP, TES, TGFBI, TGIF1, THBD, TIMP1, TM4SF1, TMEM176A, TMEM176B, TNFRSF12A, TNFRSF1A, TNFRSF1B, TNFRSF8, TNFRSF9, TP53, TSPAN13, TUBA4A, VDR, XK, ZBP1

Column: pnas.2205786120.sd04.xlsx-195_genes_hallmark_0-Unnamed_4
Caption: Dataset S04 (XLSX)  Click here for additional data file
Genes (135): ACSL3, ACVR1B, ADM, ADRA2B, AHR, ANGPTL4, ANXA2, ATP7A, B4GALT1, BEST1, BIRC3, C1R, C1S, C5AR1, CAP2, CAPG, CASP1, CASP7, CCL2, CCL5, CCR1, CCR5, CCR7, CD36, CD44, CDC25A, CDKN1A, CLEC4A, COL4A1, COL4A2, CP, CSF1, CTSC, CXCL2, CXCL3, DOCK10, DPYSL3, DRAM1, DTNA, EDEM1, ELF4, EMP1, FAS, FCGR1A, FGF2, FGF9, FGR, FLNA, FLT4, FOS, FOSL1, GEM, GOT1, GPR65, HAS1, HAS2, HELZ2, HK2, HLA-DMB, HMOX1, HS3ST1, HSPA5, ICAM1, IER3, IFI30, IGFBP4, IGFBP5, IKZF1, INHBA, ISG20, ITGA2, ITGAL, ITGB1, ITGB2, JUNB, KCNIP2, KLF6, LAMC1, LCP1, LTBR, LY75, MAFF, MALL, MLLT11, MMP14, MSR1, MTHFD2, NAP1L2, NFKB2, NLRC5, NLRP3, NTM, P2RY2, PDP1, PLAC8, PLAU, PLAUR, PLEK, PNP, PTGS2, PTPN1, PTPN6, PTPRC, PTPRR, PTX3, RIPK1, SCG5, SCN1B, SERPINA1, SERPINA3, SERPINE1, SERPINE2, SERPINH1, SFRP4, SNAP25, SNAP91, SOCS3, SPARC, SPI1, SPP1, SRD5A1, STAT5A, TES, TGFBI, TGIF1, TIMP1, TMEM176A, TMEM176B, TNFRSF12A, TNFRSF1A, TNFRSF1B, TNFRSF9, TSPAN13, TUBA4A, ZBP1

Column: pnas.2205786120.sd04.xlsx-195_genes_hallmark_0-Unnamed_20
Caption: Dataset S04 (XLSX)  Click here for additional data file
Genes (6): CDKN1A, FAS, ISG20, MAFF, PLAUR, SERPINE1

Column: pnas.2205786120.sd04.xlsx-195_genes_hallmark_0-Unnamed_22
Caption: Dataset S04 (XLSX)  Click here for additional data file
Genes (25): AIFM1, BAD, BAX, BCL2, CASP8, CCL5, CSF1, FADD, HSPA5, IER3, MAP2K1, MAP2K4, MAP3K1, MAPK1, MAPK3, MAPK8, NFKB1, NSMAF, RAF1, RELA, RIPK1, SMPD1, TNFRSF1A, TRADD, TRAF2

Column: pnas.2205786120.sd04.xlsx-Downreg_Kegg-Unnamed_1; pnas.2205786120.sd04.xlsx-Downreg_Reactome-Unnamed_2
Caption: Dataset S04 (XLSX)  Click here for additional data file
Genes (237): ABCD2, ABHD8, ACSL3, ACSL6, ACTL6B, ACVR1B, ADAM22, AP3M2, APBA2, ARHGAP44, ASB13, ASPHD2, ATP1A1, ATP2B2, ATP6V1G2, B3GALNT1, B4GALT6, BAG4, BEND6, BHLHE22, BMERB1, BRINP1, BSCL2, CA10, CACNA1A, CACNB4, CADPS2, CALB1, CAMK2B, CAMKK2, CAMTA1, CAP2, CCDC136, CDC7, CDH10, CDK5, CEND1, CEP19, CERS6, CISD1, CLDN12, CLVS1, CPLX1, CPT1C, CRELD1, CRYM, CSDC2, CYGB, DIPK1B, DIRAS2, DLG3, DUSP26, ELOVL4, EPHA3, ESRRG, EXTL2, FAM110B, FAM241B, FBXO25, FBXO31, FBXO34, FBXO44, FERRY3, FGF12, FGF14, FGF9, FLRT3, FNDC5, GABARAPL1, GABRB2, GABRD, GAD1, GAD2, GALNT9, GBA2, GDAP1, GLRA2, GLRB, GNB5, GNG3, GOT1, GPM6A, GPR12, GPR137C, GPR158, GPR162, GPR22, GRIA4, H2AC25, HAPLN1, HLF, HS3ST1, HYLS1, IDH3G, IGSF21, INPP5F, INSYN1, ITFG1, KCNAB3, KCND2, KCNIP2, KCNJ11, KCNJ3, KCNK1, KCTD2, KCTD8, KRT222, LEMD3, LGI1, LGI2, LIN7B, LPCAT4, LRFN4, LRRC49, LRRN3, MACO1, MAL2, MB21D2, MICU3, MLLT11, MMP24, MTCL1, N4BP2L1, NALF1, NAP1L2, NAP1L3, NARF, NCALD, NDRG3, NECAB3, NECAP1, NEGR1, NEU1, NGB, NKIRAS1, NLGN1, NRIP3, NSG1, NTM, NUDCD3, NXPH1, NXPH3, OLFM1, P4HTM, PAK5, PARD6A, PCDHA7, PDP1, PELI3, PLCL2, PLCXD3, PLK5, PLS1, PPP1R14C, PPP3CA, PPP3CB, PRKCZ, PTGES2, PTPN4, PTPRR, PVALB, RAB26, RAB39B, RAB9B, RAC3, RBFOX1, REEP2, RIT2, RITA1, RMND5A, RNF112, RPRM, RSPO2, RTN4R, SCAMP1, SCG5, SCN1B, SCN2B, SEL1L3, SH3GL2, SHD, SLC1A6, SLC24A3, SLC25A14, SLC25A27, SLC60A1, SLITRK4, SMIM18, SMS, SNAP25, SNAP91, SNCB, SNRPN, SRD5A1, SS18L1, SSX2IP, STMN2, SULT4A1, SV2A, SYBU, SYNPR, SYP, SYT12, SYT4, TAGLN3, TCEAL6, THAP3, TIAM2, TLE2, TMEM145, TMEM163, TMEM170B, TMEM178A, TMEM198, TMEM240, TMEM25, TMEM266, TMEM35A, TRIM32, TRIM37, TRPC3, TSPAN13, TSPYL1, TSPYL4, TSPYL5, TTC9B, TUBA4A, TUSC3, UBE2QL1, UNC13C, VIPR2, VWC2, WSCD2, XK, ZDHHC22, ZNF385B, ZNF821

Column: pnas.2205786120.sd02.xlsx-MCAO_Enriched_PID-Unnamed_22
Caption: Dataset S02 (XLSX)  Click here for additional data file
Genes (32): AKT1, ANGPT2, ANGPT4, BMX, CDKN1A, CRK, DOK2, ELF1, ELF2, ETS1, FGF2, FN1, FYN, ITGA5, ITGB1, MMP2, NCK1, NFKB1, NOS3, PIK3CA, PLD2, PTK2, PTPN11, PXN, RAC1, RASA1, RELA, RPS6KB1, SHC1, STAT5A, TEK, TNF
